Source: Rummagene, which extracts columns of genes from supplementary tables. Genes are given as human symbols even where the study used another organism, and not in the table's order.

Genes (647): AEBP2 AHR ARNT ARNT2 ASXL3 ATF1 ATF2 ATF4 ATF6 ATF6B ATF7 ATRX BACH1 BACH2 BAZ2B CDX2 CEBPG CLOCK CNBP CREB1 CREB3 CREB3L1 CREB3L2 CREB3L4 CREB5 CREBBP CREM CSRP1 CSRP2 CTNND2 CUX1 CUX2 CXXC1 E2F1 E2F2 E2F3 E2F4 E2F5 E2F6 E2F7 E2F8 EGR1 EHF ELF1 ELF2 ELF3 ELF4 ELK1 ELK3 ELK4 EP300 EPAS1 ERF ESRRG ETS1 ETV1 ETV3 ETV4 ETV5 ETV6 FOSL2 FOXA1 FOXA2 FOXJ2 FOXJ3 FOXK1 FOXK2 FOXM1 FOXN2 FOXN3 FOXO1 FOXO3 FOXP2 FOXP4 GABPA GABPB1 GABPB2 GATA4 GATA6 GCFC2 GLI2 GLI3 GLIS2 GLIS3 GRHL2 GTF2I GTF3A HES1 HEY1 HEYL HHEX HIF1A HIF3A HIVEP1 HIVEP2 HMGA1 HMGA2 HNF1A HNF1B HNF4A HNF4G HOXA1 HOXA2 HOXA3 HOXB2 HOXB3 HOXC4 HSF1 HSF2 ID1 ID2 ID3 ID4 IKZF2 IKZF4 IKZF5 IRF2 IRF3 IRF6 JUN JUND KLF10 KLF12 KLF13 KLF3 KLF5 KLF6 KLF7 KLF8 KRABD5 LMX1B MAFG MAML1 MAML2 MAML3 MAX MBTD1 MECOM MEF2A MEF2C MEF2D MEIS1 MEIS2 MEIS3 MITF MLX MLXIP MNT MNX1 MTF2 MXD1 MXD3 MXD4 MXI1 MYB MYBL2 MYC MZF1 NFAT5 NFATC2 NFATC3 NFATC4 NFE2L1 NFE2L2 NFE2L3 NFIB NFIC NFIL3 NFKB1 NFKBIA NFX1 NFYA NFYB NFYC NKX6-1 NR1D2 NR2C1 NR2C2 NR2F1 NR2F2 NR2F6 NR3C1 NR4A2 NR5A2 NR6A1 ONECUT1 ONECUT2 ONECUT3 PBX1 PBX2 PBX3 PDX1 PEG3 PHF1 PHF19 PKNOX2 POU2F1 PPARA PPARD PROX1 PTF1A RARA RARB RB1 RBAK RBL1 RBL2 RBPJ RBPJL RELA REST RFX1 RFX2 RFX3 RFX4 RFX5 RFX6 RORA RPA1 RXRA RXRB SCML1 SETBP1 SIM1 SNAPC4 SOX10 SOX11 SOX12 SOX13 SOX2 SOX4 SOX5 SOX6 SOX9 SP1 SP2 SP3 SP4 SREBF1 SREBF2 SRF SSRP1 STAT1 STAT2 STAT3 STAT4 STAT5B STAT6 TBP TBX3 TCF12 TCF3 TCF4 TCF7 TCF7L1 TCF7L2 TEAD1 TEAD2 TEAD3 TEF TFAP4 TFCP2 TFDP1 TFDP2 TFE3 THRA THRB TONSL TP53 TSHZ1 TSHZ2 TSHZ3 UBP1 UBTF XBP1 YBX1 YY1 ZBTB18 ZBTB2 ZBTB21 ZBTB35 ZBTB5 ZBTB7A ZBTB7B ZCCHC2 ZDHHC9 ZEB2 ZFHX2 ZFHX3 ZFHX4 ZFP1 ZFP14 ZFP28 ZFP30 ZFP36 ZFP36L1 ZFP36L2 ZFP82 ZFP90 ZFPM1 ZFPM2 ZIK1 ZKSCAN1 ZKSCAN2 ZKSCAN5 ZKSCAN7 ZKSCAN8 ZNF10 ZNF100 ZNF101 ZNF107 ZNF117 ZNF12 ZNF121 ZNF124 ZNF134 ZNF135 ZNF138 ZNF14 ZNF140 ZNF141 ZNF142 ZNF143 ZNF146 ZNF148 ZNF154 ZNF16 ZNF160 ZNF17 ZNF174 ZNF175 ZNF177 ZNF182 ZNF184 ZNF189 ZNF195 ZNF197 ZNF20 ZNF202 ZNF207 ZNF211 ZNF213 ZNF214 ZNF217 ZNF219 ZNF22 ZNF226 ZNF227 ZNF229 ZNF232 ZNF233 ZNF234 ZNF235 ZNF236 ZNF24 ZNF248 ZNF250 ZNF251 ZNF253 ZNF254 ZNF257 ZNF26 ZNF260 ZNF263 ZNF264 ZNF266 ZNF267 ZNF268 ZNF273 ZNF274 ZNF275 ZNF276 ZNF277 ZNF28 ZNF280B ZNF280C ZNF280D ZNF281 ZNF282 ZNF286A ZNF292 ZNF3 ZNF300 ZNF302 ZNF317 ZNF318 ZNF319 ZNF320 ZNF322 ZNF324 ZNF326 ZNF329 ZNF331 ZNF333 ZNF334 ZNF335 ZNF337 ZNF33A ZNF33B ZNF343 ZNF345 ZNF346 ZNF347 ZNF350 ZNF354A ZNF354B ZNF358 ZNF362 ZNF37A ZNF382 ZNF384 ZNF385A ZNF385B ZNF391 ZNF395 ZNF397 ZNF398 ZNF407 ZNF410 ZNF415 ZNF417 ZNF418 ZNF419 ZNF423 ZNF429 ZNF43 ZNF430 ZNF431 ZNF432 ZNF433 ZNF436 ZNF438 ZNF439 ZNF44 ZNF440 ZNF441 ZNF442 ZNF443 ZNF444 ZNF445 ZNF446 ZNF45 ZNF451 ZNF460 ZNF462 ZNF468 ZNF469 ZNF471 ZNF473 ZNF48 ZNF480 ZNF483 ZNF484 ZNF486 ZNF487 ZNF490 ZNF492 ZNF493 ZNF496 ZNF502 ZNF503 ZNF506 ZNF507 ZNF510 ZNF511 ZNF512 ZNF512B ZNF514 ZNF516 ZNF518B ZNF519 ZNF521 ZNF525 ZNF526 ZNF527 ZNF528 ZNF529 ZNF530 ZNF532 ZNF543 ZNF544 ZNF548 ZNF549 ZNF550 ZNF551 ZNF552 ZNF555 ZNF557 ZNF558 ZNF559 ZNF561 ZNF562 ZNF564 ZNF566 ZNF567 ZNF568 ZNF570 ZNF571 ZNF574 ZNF577 ZNF580 ZNF585A ZNF585B ZNF586 ZNF587 ZNF587B ZNF589 ZNF592 ZNF594 ZNF600 ZNF605 ZNF606 ZNF607 ZNF608 ZNF609 ZNF611 ZNF613 ZNF614 ZNF615 ZNF616 ZNF618 ZNF619 ZNF621 ZNF623 ZNF625 ZNF626 ZNF627 ZNF629 ZNF638 ZNF639 ZNF641 ZNF644 ZNF646 ZNF649 ZNF652 ZNF654 ZNF655 ZNF66 ZNF660 ZNF662 ZNF664 ZNF667 ZNF670 ZNF671 ZNF675 ZNF676 ZNF677 ZNF678 ZNF680 ZNF681 ZNF682 ZNF687 ZNF689 ZNF69 ZNF692 ZNF695 ZNF697 ZNF699 ZNF7 ZNF700 ZNF703 ZNF704 ZNF706 ZNF708 ZNF709 ZNF71 ZNF710 ZNF711 ZNF713 ZNF714 ZNF717 ZNF718 ZNF721 ZNF724 ZNF726 ZNF730 ZNF732 ZNF736 ZNF737 ZNF738 ZNF74 ZNF740 ZNF746 ZNF747 ZNF749 ZNF75A ZNF76 ZNF761 ZNF763 ZNF764 ZNF765 ZNF766 ZNF768 ZNF770 ZNF772 ZNF773 ZNF774 ZNF776 ZNF778 ZNF780A ZNF780B ZNF782 ZNF783 ZNF785 ZNF789 ZNF791 ZNF792 ZNF793 ZNF8 ZNF800 ZNF808 ZNF81 ZNF813 ZNF814 ZNF823 ZNF827 ZNF829 ZNF83 ZNF839 ZNF84 ZNF844 ZNF845 ZNF846 ZNF85 ZNF850 ZNF852 ZNF862 ZNF865 ZNF875 ZNF880 ZNF891 ZNF90 ZNF91 ZNF92 ZNF93 ZPR1 ZSCAN18 ZSCAN2 ZSCAN20 ZSCAN21 ZSCAN22 ZSCAN23 ZSCAN25 ZSCAN29 ZSCAN30 ZSCAN32 ZSCAN9
Column: mmc8.xlsx-Supplemental_Table_S7_A-Unnamed_1
Caption: part of the associated GO term “endocrine pancreas development” (Figure 3C; Tables S6 and **S7**)  Table S7. Human Embryonic Transcription Factor Assembly and Transcriptional Regulatory Networks of Dorsal Pancreatic Bud and Hepatic Cords

Genes (573): AEBP2 AHR ARNT ARNT2 ASXL3 ATF1 ATF2 ATF4 ATF5 ATF6 ATF6B ATF7 ATRX BACH1 BAZ2B BCL3 BHLHE40 CEBPD CEBPG CLOCK CNBP CREB1 CREB3 CREB3L2 CREB3L3 CREB3L4 CREBBP CSRP1 CSRP2 CTNND2 CUX1 CXXC1 E2F1 E2F3 E2F4 E2F5 E2F6 E2F7 E2F8 EGR1 ELF1 ELF2 ELF4 ELK1 ELK3 ELK4 EP300 EPAS1 ERF ETS1 ETS2 ETV1 ETV3 ETV4 ETV5 ETV6 FLI1 FOS FOSL2 FOXA1 FOXA2 FOXA3 FOXF1 FOXJ1 FOXJ2 FOXJ3 FOXK1 FOXK2 FOXM1 FOXN2 FOXN3 FOXN4 FOXO1 FOXO3 FOXP2 FOXP4 FOXQ1 GABPA GABPB1 GABPB2 GATA3 GATA4 GATA6 GCFC2 GFI1B GLI3 GLIS2 GLIS3 GRHL1 GTF2I GTF3A HAND2 HES1 HHEX HIF1A HIF3A HIVEP1 HIVEP2 HIVEP3 HLF HMGA1 HMGA2 HNF1A HNF1B HNF4A HNF4G HOXB3 HSF1 HSF2 ID2 ID3 IKZF1 IKZF4 IKZF5 IRF2 IRF3 IRF8 IRF9 JUN JUNB JUND KLF10 KLF11 KLF12 KLF13 KLF15 KLF16 KLF2 KLF3 KLF6 KLF7 KRABD4 KRABD5 LDB2 LEF1 LHX2 LHX4 MAF MAFG MAML1 MAML2 MAML3 MAX MBTD1 MEF2A MEF2C MEF2D MEIS1 MEIS2 MLX MLXIP MLXIPL MNT MTF2 MXD1 MXD4 MXI1 MYBL2 MYC MYCN MZF1 NFAT5 NFATC2 NFATC3 NFATC4 NFE2L1 NFE2L2 NFIA NFIB NFIC NFIL3 NFKB1 NFKBIA NFX1 NFYA NFYB NFYC NOAZFP NR0B2 NR1D1 NR1D2 NR1H4 NR2C1 NR2C2 NR2F1 NR2F2 NR2F6 NR3C1 NR4A1 NR5A2 NR6A1 ONECUT1 ONECUT2 ONECUT3 PBX1 PBX2 PBX3 PEG3 PHF1 PHF19 POU2F1 POU6F1 PPARA PPARD PPARG PROX1 RARA RARB RB1 RBAK RBL1 RBL2 RBPJ REL RELA REST RFX1 RFX3 RFX5 RFX6 RORA RPA1 RUNX1 RXRA RXRB SALL1 SCML1 SNAI1 SNAI2 SNAPC4 SOX12 SOX13 SOX4 SOX5 SOX6 SOX7 SOX9 SP1 SP2 SP3 SP4 SREBF1 SREBF2 SRF SSRP1 STAT1 STAT2 STAT3 STAT5B STAT6 TAF1C TAL1 TBP TBX18 TBX3 TCF12 TCF3 TCF4 TCF7 TCF7L1 TCF7L2 TEAD1 TEAD2 TEAD3 TEAD4 TFAP4 TFCP2 TFDP1 TFDP2 TFE3 THRA THRB TONSL TP53 TSHZ1 TSHZ2 TSHZ3 UBP1 UBTF USF2 XBP1 YBX1 YY1 ZBTB18 ZBTB2 ZBTB21 ZBTB35 ZBTB5 ZBTB7A ZBTB7B ZCCHC2 ZDHHC9 ZEB1 ZEB2 ZFHX2 ZFHX3 ZFHX4 ZFP1 ZFP14 ZFP28 ZFP36 ZFP36L1 ZFP36L2 ZFP82 ZFP90 ZFPM1 ZFPM2 ZIM2 ZKSCAN1 ZKSCAN2 ZKSCAN5 ZKSCAN7 ZKSCAN8 ZNF100 ZNF101 ZNF107 ZNF117 ZNF12 ZNF121 ZNF124 ZNF134 ZNF135 ZNF136 ZNF138 ZNF14 ZNF140 ZNF141 ZNF142 ZNF143 ZNF146 ZNF148 ZNF154 ZNF160 ZNF175 ZNF189 ZNF195 ZNF197 ZNF2 ZNF202 ZNF207 ZNF217 ZNF22 ZNF226 ZNF227 ZNF232 ZNF236 ZNF24 ZNF248 ZNF253 ZNF254 ZNF26 ZNF260 ZNF266 ZNF268 ZNF273 ZNF274 ZNF275 ZNF276 ZNF277 ZNF28 ZNF280B ZNF280C ZNF280D ZNF281 ZNF286A ZNF292 ZNF3 ZNF300 ZNF302 ZNF317 ZNF318 ZNF320 ZNF326 ZNF331 ZNF333 ZNF334 ZNF335 ZNF33A ZNF33B ZNF341 ZNF343 ZNF346 ZNF347 ZNF354C ZNF358 ZNF362 ZNF37A ZNF384 ZNF385A ZNF391 ZNF395 ZNF397 ZNF398 ZNF407 ZNF410 ZNF415 ZNF417 ZNF423 ZNF426 ZNF429 ZNF43 ZNF430 ZNF431 ZNF432 ZNF44 ZNF440 ZNF441 ZNF442 ZNF443 ZNF444 ZNF445 ZNF451 ZNF460 ZNF462 ZNF467 ZNF468 ZNF470 ZNF473 ZNF480 ZNF493 ZNF496 ZNF506 ZNF507 ZNF510 ZNF512 ZNF512B ZNF514 ZNF516 ZNF518B ZNF519 ZNF521 ZNF525 ZNF526 ZNF527 ZNF528 ZNF529 ZNF532 ZNF544 ZNF548 ZNF549 ZNF550 ZNF552 ZNF558 ZNF559 ZNF561 ZNF562 ZNF564 ZNF567 ZNF571 ZNF574 ZNF576 ZNF577 ZNF580 ZNF583 ZNF585A ZNF585B ZNF586 ZNF587 ZNF587B ZNF589 ZNF592 ZNF605 ZNF606 ZNF607 ZNF608 ZNF609 ZNF611 ZNF614 ZNF615 ZNF618 ZNF620 ZNF621 ZNF623 ZNF626 ZNF627 ZNF629 ZNF638 ZNF639 ZNF641 ZNF644 ZNF646 ZNF649 ZNF652 ZNF654 ZNF655 ZNF660 ZNF662 ZNF664 ZNF672 ZNF675 ZNF676 ZNF677 ZNF678 ZNF680 ZNF681 ZNF682 ZNF687 ZNF691 ZNF692 ZNF695 ZNF697 ZNF7 ZNF70 ZNF700 ZNF701 ZNF703 ZNF704 ZNF706 ZNF708 ZNF710 ZNF711 ZNF713 ZNF714 ZNF717 ZNF721 ZNF724 ZNF726 ZNF730 ZNF736 ZNF737 ZNF74 ZNF740 ZNF746 ZNF747 ZNF75A ZNF75D ZNF76 ZNF764 ZNF765 ZNF768 ZNF770 ZNF772 ZNF776 ZNF780A ZNF780B ZNF782 ZNF784 ZNF785 ZNF787 ZNF789 ZNF791 ZNF792 ZNF793 ZNF799 ZNF800 ZNF808 ZNF81 ZNF813 ZNF814 ZNF827 ZNF829 ZNF83 ZNF830 ZNF84 ZNF841 ZNF844 ZNF846 ZNF85 ZNF850 ZNF865 ZNF875 ZNF90 ZNF91 ZNF92 ZNF93 ZNFX1 ZPR1 ZSCAN2 ZSCAN21 ZSCAN25 ZSCAN29 ZSCAN30 ZSCAN32
Column: mmc8.xlsx-Supplemental_Table_S7_A-Unnamed_8

Genes (633): AEBP2 AHR ARNT ARNT2 ASXL3 ATF1 ATF2 ATF4 ATF5 ATF6 ATF6B ATF7 ATRX BACH1 BACH2 BAZ2B BHLHE40 CEBPG CLOCK CNBP CREB1 CREB3L2 CREB3L3 CREBBP CSRP1 CSRP2 CTNND2 CUX1 CUX2 CXXC1 E2F3 E2F4 E2F5 E2F7 E2F8 EGR1 ELF1 ELF2 ELF3 ELF4 ELK1 ELK3 ELK4 EP300 EPAS1 ERF ESRRG ETS1 ETS2 ETV1 ETV3 ETV4 ETV5 ETV6 FOXA1 FOXA2 FOXA3 FOXF1 FOXJ1 FOXJ2 FOXJ3 FOXK1 FOXK2 FOXM1 FOXN2 FOXN3 FOXO1 FOXO3 FOXO4 FOXP2 FOXP4 GABPB1 GABPB2 GATA4 GATA6 GCFC2 GLI2 GLI3 GLIS2 GLIS3 GRHL2 GTF2I GTF3A HAND2 HES1 HHEX HIF1A HIF3A HIVEP1 HIVEP2 HIVEP3 HMGA1 HMGA2 HNF1A HNF1B HNF4A HNF4G HOXA3 HOXB3 HSF1 HSF2 ID1 ID2 ID3 ID4 IKZF4 IKZF5 IRF2 IRF3 IRF9 ISL1 JUN JUND KLF10 KLF11 KLF12 KLF13 KLF15 KLF2 KLF3 KLF5 KLF6 KLF7 KLF8 KRABD4 KRABD5 LHX4 MAF MAFG MAML1 MAML2 MAML3 MAX MBTD1 MEF2A MEF2C MEF2D MEIS1 MEIS2 MLX MLXIP MLXIPL MNT MTF2 MXD1 MXD3 MXD4 MXI1 MYBL2 MYC MZF1 NFAT5 NFATC2 NFATC3 NFATC4 NFE2L1 NFE2L2 NFE2L3 NFIB NFIC NFIL3 NFKB1 NFKB2 NFX1 NFYA NFYB NFYC NPAS2 NR0B2 NR1D2 NR2C1 NR2C2 NR2F1 NR2F2 NR2F6 NR3C1 NR5A2 NR6A1 OLIG3 ONECUT1 ONECUT2 ONECUT3 PBX1 PBX2 PBX3 PDX1 PEG3 PHF1 PKNOX2 POU2F1 POU6F2 PPARA PPARD PRDM16 PROX1 RARA RARB RB1 RBAK RBL1 RBL2 RBPJ REL RELA REST RFX2 RFX3 RFX5 RFX6 RORA RPA1 RUNX1 RXRA RXRB SALL1 SCML1 SNAI1 SNAPC4 SOX10 SOX11 SOX12 SOX13 SOX4 SOX5 SOX6 SOX9 SP1 SP2 SP3 SP4 SREBF1 SREBF2 SRF SSRP1 STAT1 STAT2 STAT3 STAT4 STAT5B STAT6 TAF1C TBX2 TBX3 TCF12 TCF3 TCF4 TCF7 TCF7L1 TCF7L2 TEAD1 TEAD2 TEAD3 TFAP2E TFAP4 TFCP2 TFDP1 TFDP2 TFE3 THRA THRB TONSL TP53 TSHZ1 TSHZ2 TSHZ3 UBP1 UBTF USF1 USF2 XBP1 YBX1 YY1 ZBTB18 ZBTB2 ZBTB21 ZBTB35 ZBTB5 ZBTB7A ZBTB7B ZCCHC2 ZDHHC9 ZEB1 ZEB2 ZFHX2 ZFHX3 ZFHX4 ZFP1 ZFP14 ZFP28 ZFP30 ZFP36 ZFP36L1 ZFP36L2 ZFP82 ZFPM1 ZFPM2 ZIK1 ZKSCAN1 ZKSCAN2 ZKSCAN4 ZKSCAN5 ZKSCAN7 ZKSCAN8 ZNF10 ZNF100 ZNF101 ZNF107 ZNF112 ZNF117 ZNF12 ZNF121 ZNF124 ZNF134 ZNF135 ZNF136 ZNF138 ZNF140 ZNF141 ZNF142 ZNF143 ZNF146 ZNF148 ZNF154 ZNF16 ZNF160 ZNF175 ZNF177 ZNF180 ZNF182 ZNF184 ZNF189 ZNF195 ZNF197 ZNF202 ZNF207 ZNF208 ZNF211 ZNF212 ZNF217 ZNF219 ZNF22 ZNF224 ZNF226 ZNF227 ZNF232 ZNF233 ZNF235 ZNF236 ZNF24 ZNF248 ZNF251 ZNF253 ZNF254 ZNF257 ZNF26 ZNF260 ZNF263 ZNF264 ZNF266 ZNF267 ZNF268 ZNF273 ZNF274 ZNF275 ZNF277 ZNF28 ZNF280B ZNF280C ZNF280D ZNF281 ZNF284 ZNF286A ZNF292 ZNF3 ZNF300 ZNF302 ZNF304 ZNF317 ZNF318 ZNF319 ZNF32 ZNF320 ZNF326 ZNF329 ZNF331 ZNF333 ZNF334 ZNF335 ZNF33A ZNF33B ZNF345 ZNF346 ZNF35 ZNF350 ZNF354A ZNF354B ZNF354C ZNF358 ZNF362 ZNF37A ZNF382 ZNF384 ZNF385B ZNF391 ZNF394 ZNF395 ZNF397 ZNF398 ZNF407 ZNF41 ZNF410 ZNF415 ZNF416 ZNF417 ZNF418 ZNF423 ZNF426 ZNF428 ZNF429 ZNF43 ZNF430 ZNF431 ZNF432 ZNF433 ZNF436 ZNF438 ZNF439 ZNF44 ZNF440 ZNF441 ZNF442 ZNF443 ZNF444 ZNF445 ZNF446 ZNF449 ZNF45 ZNF451 ZNF454 ZNF460 ZNF462 ZNF468 ZNF470 ZNF471 ZNF473 ZNF48 ZNF480 ZNF483 ZNF484 ZNF486 ZNF490 ZNF493 ZNF496 ZNF503 ZNF506 ZNF507 ZNF510 ZNF511 ZNF512 ZNF512B ZNF513 ZNF514 ZNF516 ZNF517 ZNF518B ZNF519 ZNF521 ZNF525 ZNF528 ZNF529 ZNF532 ZNF543 ZNF544 ZNF546 ZNF548 ZNF550 ZNF551 ZNF552 ZNF555 ZNF557 ZNF558 ZNF559 ZNF561 ZNF562 ZNF564 ZNF565 ZNF566 ZNF567 ZNF568 ZNF570 ZNF571 ZNF573 ZNF574 ZNF577 ZNF580 ZNF583 ZNF585A ZNF585B ZNF586 ZNF587 ZNF587B ZNF589 ZNF592 ZNF594 ZNF600 ZNF605 ZNF606 ZNF607 ZNF608 ZNF609 ZNF610 ZNF611 ZNF614 ZNF615 ZNF616 ZNF618 ZNF619 ZNF620 ZNF621 ZNF623 ZNF624 ZNF626 ZNF627 ZNF628 ZNF629 ZNF638 ZNF639 ZNF641 ZNF644 ZNF646 ZNF649 ZNF652 ZNF654 ZNF655 ZNF66 ZNF660 ZNF662 ZNF664 ZNF667 ZNF675 ZNF676 ZNF677 ZNF678 ZNF680 ZNF681 ZNF682 ZNF687 ZNF689 ZNF69 ZNF691 ZNF692 ZNF697 ZNF7 ZNF700 ZNF701 ZNF703 ZNF704 ZNF706 ZNF708 ZNF710 ZNF711 ZNF713 ZNF714 ZNF717 ZNF721 ZNF724 ZNF730 ZNF736 ZNF737 ZNF738 ZNF74 ZNF746 ZNF747 ZNF75A ZNF75D ZNF76 ZNF764 ZNF765 ZNF766 ZNF768 ZNF770 ZNF772 ZNF773 ZNF776 ZNF777 ZNF780A ZNF780B ZNF782 ZNF785 ZNF789 ZNF791 ZNF792 ZNF793 ZNF799 ZNF8 ZNF800 ZNF804B ZNF805 ZNF808 ZNF81 ZNF813 ZNF814 ZNF823 ZNF827 ZNF829 ZNF83 ZNF839 ZNF84 ZNF841 ZNF844 ZNF846 ZNF85 ZNF850 ZNF852 ZNF853 ZNF862 ZNF865 ZNF875 ZNF880 ZNF891 ZNF90 ZNF91 ZNF92 ZNF93 ZPR1 ZSCAN18 ZSCAN2 ZSCAN20 ZSCAN25 ZSCAN29 ZSCAN30 ZSCAN32 ZSCAN9
Column: mmc8.xlsx-Supplemental_Table_S7_A-Unnamed_15

Genes (11): CEBPD EP300 FOXA1 FOXA2 HNF4A HNF4G NFIC RORA RXRA SOX9 TIA1
Column: mmc8.xlsx-Supplemental_Table_S7_B-Supplemental_Table_S7_B_Transcriptional_regulatory_networks_of_dorsal_pancreatic_bud_and_hepatic_cords

Paper: PMC5830993
